Gene lists read by software from the paper's tables and supplementary files (Rummagene). Names were converted to human gene symbols, whatever the organism studied; row order is not kept.

Genes (2494): AAAS, AAMP, AARS1, AATF, ABAT, ABCA12, ABCA5, ABCC5, ABCE1, ABCF2, ABHD11, ABHD2, ABITRAM, ABLIM1, ABT1, ACAD9, ACAP2, ACAT1, ACBD3, ACKR3, ACOT13, ACOT7, ACP1, ACSL3, ACTB, ACTG1, ACTL6A, ACTN4, ACTR1B, ACTR2, ACTR3, ADAMTS19, ADAT1, ADCY1, ADD1, ADGRG6, ADIPOR1, ADIPOR2, ADISSP, ADNP, ADRM1, ADSL, AFDN, AGAP3, AGO2, AGPAT2, AGR2, AGR3, AGTRAP, AHCY, AHNAK, AHSA1, AIF1L, AIMP1, AIMP2, AJUBA, AK2, AK3, AK6, AKAP1, AKR1A1, AKR1C1, AKR1C2, AKR7A2, AKT1, ALCAM, ALDH3B2, ALDOA, ALG1, ALG14, ALG3, ALG8, AMIGO2, AMMECR1, AMOTL1, AMOTL2, AMZ2, ANAPC11, ANAPC13, ANKIB1, ANKRD1, ANKRD11, ANKRD39, ANLN, ANP32B, ANXA11, ANXA2, ANXA3, ANXA5, ANXA9, AOPEP, AP1AR, AP2M1, AP2S1, AP3D1, AP3S1, APBB2, APEH, APEX1, APH1A, API5, APIP, APLP2, APMAP, APOD, APPBP2, APRT, APTX, AQP3, AR, AREG, ARF1, ARF3, ARF4, ARF5, ARF6, ARFGAP1, ARFGEF2, ARGLU1, ARHGAP11A, ARHGAP12, ARHGAP26, ARHGAP35, ARHGAP5, ARID2, ARIH2, ARL2, ARL6IP1, ARL8B, ARMC1, ARNT, ARPC1A, ARPC1B, ARPC3, ARPC5L, ARPP19, ARRDC1, ASCC3, ASF1A, ASH1L, ASNS, ASPSCR1, ASS1, ASXL1, ATF3, ATF4, ATF7, ATG4B, ATG5, ATIC, ATL2, ATOX1, ATP11B, ATP1A1, ATP1B1, ATP1B3, ATP2A3, ATP2B1, ATP2C1, ATP2C2, ATP5F1A, ATP5F1B, ATP5F1C, ATP5F1D, ATP5F1E, ATP5IF1, ATP5MC1, ATP5MC2, ATP5MC3, ATP5ME, ATP5MG, ATP5MJ, ATP5MK, ATP5PB, ATP5PD, ATP5PF, ATP6AP1, ATP6V0B, ATP6V0D1, ATP6V0E1, ATP6V1D, ATP6V1E1, ATP8A2, ATP8B2, ATP9A, ATRAID, ATRX, ATXN10, ATXN7L3B, AURKA, AURKAIP1, AVL9, AZIN1, B2M, B4GALNT4, B4GALT1, BABAM1, BABAM2, BAG1, BAG3, BAG6, BAMBI, BANF1, BARD1, BASP1, BAX, BAZ1B, BBLN, BCAP31, BCAR1, BCAS3, BCAT2, BCKDK, BCLAF1, BCLAF1P2, BCS1L, BEX2, BEX3, BFSP2, BHLHE40, BID, BIK, BIRC5, BLOC1S2, BLTP1, BLTP2, BLVRA, BLVRB, BMP7, BMPR2, BNIP3, BOD1, BOK, BOLA2B, BOLA3, BORCS7, BPTF, BRAT1, BRCC3, BRD7, BRI3BP, BRIX1, BRK1, BRWD1, BTBD6, BTBD7, BTF3L4, BTG1, BUB1, BUB3, BUD23, BZW1, C11orf58, C12orf57, C14orf119, C14orf132, C19orf53, C1QBP, C1orf198, C1orf21, C1orf35, C1orf52, C5orf24, C6orf62, C6orf89, C8orf33, CA12, CA2, CA8, CACNB3, CACNG4, CACYBP, CADM1, CALM1, CALM2, CALM3, CALU, CAMK2N1, CAMSAP2, CAMTA1, CANX, CAP2, CAPG, CAPN1, CAPNS1, CAPRIN1, CAPZA1, CAPZB, CARD19, CARS1, CASP6, CAV1, CAV2, CBR1, CBS, CBX1, CBX5, CC2D1A, CCAR1, CCDC12, CCDC25, CCDC34, CCDC47, CCDC51, CCDC57, CCDC6, CCDC85B, CCDC90B, CCN1, CCN2, CCNA2, CCNB1, CCNB2, CCND1, CCNG1, CCNH, CCNI, CCNL2, CCNY, CCT2, CCT4, CCT5, CCT6A, CCT7, CCZ1B, CD151, CD2AP, CD2BP2, CD320, CD59, CD63, CD81, CD99, CDC123, CDC20, CDC25B, CDC25C, CDC26, CDC42SE1, CDCA3, CDCA8, CDH1, CDH3, CDIPT, CDK16, CDK19, CDK4, CDK5, CDKN1A, CDKN3, CDT1, CDV3, CEBPG, CEBPZ, CELF1, CELSR2, CENPE, CENPF, CENPH, CENPN, CENPU, CENPW, CEP15, CEP350, CEP41, CEP55, CETN3, CFD, CFDP1, CFL1, CHAC1, CHCHD2, CHCHD3, CHCHD6, CHD1L, CHD2, CHD3, CHD4, CHEK2, CHID1, CHMP2A, CHTOP, CHURC1, CIAO2A, CIAO2B, CIAPIN1, CIB1, CIRBP, CISD1, CITED2, CKAP4, CKMT1A, CKMT1B, CKS1B, CLDN3, CLDN4, CLDN7, CLEC11A, CLEC3A, CLGN, CLIC1, CLIC3, CLIC4, CLIP1, CLOCK, CLPP, CLPTM1L, CLSTN1, CLSTN2, CLTA, CLTB, CLTC, CLU, CMBL, CMC1, CMC2, CMSS1, CNBP, CNIH4, CNOT6, CNOT8, CNPY2, CNPY3, COA1, COA4, COA6, COL12A1, COL18A1, COL5A1, COL9A3, COMMD10, COMMD5, COMMD7, COMT, COPS3, COPS4, COPS5, COPS6, COPZ1, COQ3, COQ4, CORO1C, COTL1, COX20, COX4I1, COX5B, COX6B1, COX6C, COX7A2, COX7B, COX7C, COX8A, COXFA4, CPNE1, CPSF2, CPSF6, CPT1A, CRABP1, CRABP2, CRBN, CREB3L2, CREB3L4, CREBBP, CRIP2, CRK, CRYBG3, CRYL1, CRYZ, CS, CSDE1, CSNK1A1, CSNK1D, CSRNP1, CSTB, CTBP1, CTBP2, CTCF, CTDSP2, CTNNA1, CTNNB1, CTNNBL1, CTNND1, CTNND2, CTSA, CTSD, CTSF, CTTN, CUEDC2, CUX1, CXCL12, CXCL14, CYB561D2, CYB5A, CYB5B, CYBA, CYC1, CYCS, CYSTM1, CYTH2, CZIB, DAB2, DAD1, DAG1, DARS1, DARS2, DAZAP2, DBF4, DBI, DBNL, DCAF13, DCAF4, DCAF7, DCBLD2, DCDC2, DCLK1, DCPH1, DCTN2, DCTN5, DCTPP1, DCUN1D4, DCUN1D5, DCXR, DDAH2, DDB1, DDI2, DDOST, DDR1, DDRGK1, DDT, DDX17, DDX21, DDX28, DDX31, DDX39A, DDX3X, DDX42, DDX46, DDX54, DDX56, DDX6, DECR1, DECR2, DEF8, DEGS2, DEK, DEPDC1, DEPTOR, DGAT2, DGUOK, DHCR24, DHODH, DHRS4, DHRS4L2, DHTKD1, DHX40, DHX9, DIAPH1, DICER1, DIDO1, DIMT1, DIP2A, DKC1, DKK1, DLD, DLG1, DLGAP5, DMAC1, DMKN, DNAH14, DNAJB6, DNAJC1, DNAJC10, DNAJC12, DNAJC2, DNAJC22, DNAJC3, DNAJC5, DNMT1, DNPEP, DNPH1, DNTTIP2, DOLK, DPAGT1, DPF2, DPH5, DPM1, DPP3, DPP7, DPY19L1, DRAM2, DRG1, DSP, DTD1, DTYMK, DUSP1, DUSP11, DUSP23, DUT, DYNC1H1, DYNC2I2, DYNLT1, DYNLT2B, E2F6, EBNA1BP2, EBP, ECE2, ECH1, ECHS1, ECI1, ECPAS, ECSIT, EEA1, EEF1A1, EEF1AKMT1, EEF1B2, EEF1D, EEIG2, EFCAB14, EFHD1, EFNA1, EFR3A, EGR1, EGR3, EID1, EIF1, EIF1AX, EIF2AK1, EIF2B3, EIF2S1, EIF3A, EIF3B, EIF3C, EIF3CL, EIF3D, EIF3I, EIF3J, EIF3K, EIF3M, EIF4A2, EIF4A3, EIF4B, EIF4E, EIF4E2, EIF4EBP1, EIF4G1, EIF4G2, EIF4G3, EIF4H, EIF5A, EIF5AL1, EIF5B, EIF6, EIPR1, ELAPOR1, ELAVL1, ELF1, ELK4, ELOB, ELOC, ELOVL1, ELOVL2, ELOVL5, ELOVL6, ELP2, ELP5, EMB, EMC3, EMC4, EMC9, EMG1, EMP2, ENO1, ENOPH1, ENSA, ENTPD6, ENTR1, ENY2, EOLA2, EPB41L4B, EPCAM, EPRS1, EPS15, ERAL1, ERBB3, ERBB4, ERBIN, ERCC6, ERG28, ERGIC1, ERGIC2, ERLIN1, ERMP1, ERP29, ERP44, ESD, ESRP1, ESYT1, ETF1, ETFA, ETFB, ETHE1, EVL, EWSR1, EXOC4, EXOC5, EXOSC1, EXOSC2, EXOSC3, EXOSC4, EXOSC5, EXOSC7, EXOSC8, EXOSC9, EZH2, EZR, F12, FABP5, FAM120AOS, FAM133A, FAM162A, FAM168B, FAM204A, FAM216A, FAM3A, FAM3C, FAM91A1, FARSA, FARSB, FASTK, FASTKD4, FAU, FBL, FBP1, FBXO22, FBXO27, FBXO45, FBXW5, FDFT1, FGD3, FGFR2, FIBCD1, FILIP1L, FKBP1C, FKBP3, FKBP4, FLAD1, FLII, FLNA, FLNB, FLYWCH2, FMC1, FMR1, FNDC10, FOLR1, FOS, FOSB, FOXA1, FOXO3, FOXP1, FRAS1, FSIP2, FTH1, FTL, FUCA2, FUNDC2, FUS, FXYD3, G6PD, GABPB1, GADD45B, GADD45GIP1, GALNT1, GAN, GAPDH, GAPVD1, GARS1, GART, GATA3, GATAD1, GATD3, GCN1, GDE1, GDI2, GEMIN5, GET1, GFAP, GFM1, GFPT1, GFRA1, GFUS, GGA2, GGCT, GGH, GGNBP2, GHITM, GIGYF2, GINS2, GLB1, GLOD4, GLRX2, GLRX3, GLRX5, GLUL, GNA12, GNAQ, GNAS, GNB1, GNB1L, GNB2, GNB4, GNG5, GNL1, GNL3, GNPDA1, GNPNAT1, GOLGA3, GOLGA4, GOLGA8A, GOLGB1, GOLM1, GOLM2, GOLPH3, GORASP1, GORASP2, GOT2, GPAA1, GPI, GPN2, GPS1, GPX4, GREB1, GRINA, GRN, GRPEL1, GRSF1, GSE1, GSKIP, GSN, GSPT1, GSS, GSTM3, GSTO1, GTF2A2, GTF2F1, GTF2F2, GTF2H2, GTF2H2C, GTF2IRD2B, GTF3A, GTF3C5, GTF3C6, GTPBP4, GTPBP6, GUK1, GUSB, GYG1, H2AC25, H2AJ, H2AZ1, H2AZ2, H2BC12, H3-3B, H3-5, H3C8, H4C8, H4C9, H6PD, HACD2, HACL2, HAT1, HAX1, HDAC1, HDAC2, HDDC2, HDGF, HDGFL3, HDLBP, HEATR5A, HECTD1, HENMT1, HERPUD1, HES1, HEXA, HEXD, HEY2, HIBADH, HID1, HIF1A, HIGD1A, HIGD2A, HIKESHI, HINT1, HINT2, HINT3, HIPK1, HIPK2, HK1, HLA-A, HLA-C, HLA-DQB1, HLA-DRA, HLA-DRB1, HLA-DRB5, HLA-E, HM13, HMBS, HMGA1, HMGB1, HMGB2, HMGB3, HMGN1, HMGN2, HMMR, HMOX2, HNMT, HNRNPA2B1, HNRNPAB, HNRNPC, HNRNPD, HNRNPF, HNRNPH1, HNRNPH3, HNRNPK, HNRNPM, HNRNPR, HNRNPU, HNRNPUL1, HNRNPUL2, HPRT1, HSBP1, HSCB, HSD17B10, HSD17B12, HSD17B4, HSP90AA1, HSPA1A, HSPA4, HSPA5, HSPA8, HSPA9, HSPB1, HSPBP1, HSPD1, HSPE1, HSPH1, HTT, HUWE1, HYLS1, IAH1, IARS1, IARS2, IBTK, ICA1, ICMT, ID1, ID3, ID4, IDH2, IDH3A, IDH3G, IER2, IER3IP1, IFI27, IFI6, IFITM3, IFRD2, IFT140, IFT25, IGF1R, IGFBP4, IGFBP5, IGSF3, IL13RA1, ILF2, ILF3, ILRUN, IMMT, IMP3, IMP4, IMPDH1, IMPDH2, INF2, INHBA, INHBB, INTS14, IQGAP1, IRAK1, IREB2, IRS1, IRX2, IRX3, ISCA2, ISCU, ISG15, ISOC1, ISOC2, ISY1, ITFG1, ITGA2, ITGAE, ITGB4, ITM2B, ITPA, ITPK1, ITPRID2, IVD, JAG1, JAGN1, JAK1, JARID2, JPT2, JTB, JUNB, JUND, JUP, KANK2, KAT6B, KCMF1, KCNJ8, KCNK6, KDELR2, KDM1A, KDM2A, KDM3B, KDM5A, KDM5C, KHDRBS1, KIAA1143, KIAA1191, KICS2, KIF13A, KIF20A, KIF4A, KIF5B, KLC1, KLF4, KLHDC10, KLHDC3, KLHL13, KLK12, KMT2A, KMT2C, KMT2E, KNOP1, KNSTRN, KPNB1, KRT10, KRT13, KRT15, KRT18, KRT19, KRT23, KRT8, KRT80, KRT81, KRTCAP3, KTN1, LAGE3, LAMB2, LAMP1, LAMP2, LAMTOR5, LAP3, LAPTM4A, LAPTM4B, LARP1, LARP4, LARS1, LAS1L, LASP1, LDHA, LDOC1, LEO1, LGALS1, LGALS3BP, LIAS, LIMS1, LIN7A, LLGL2, LLPH, LMAN2, LMNA, LOC102724560, LONRF2, LPGAT1, LRATD1, LRP10, LRP11, LRPAP1, LRPPRC, LRRC42, LRRC58, LRRFIP2, LSM10, LSM14A, LSM4, LSM5, LSM7, LTBR, LYAR, LYPD3, LYPD6B, LYPLA1, MACF1, MAD2L1, MAEA, MAF1, MAGED2, MAGOHB, MAGT1, MAL2, MAP1B, MAP1LC3B, MAP2K2, MAP4, MAPK3, MAPK6, MAPKAP1, MAPKAPK3, MAPRE1, MARCHF5, MARCHF7, MARCKS, MARCKSL1, MARS1, MARVELD2, MAU2, MAVS, MBD3, MBOAT7, MCCC1, MCCC2, MCL1, MCM7, MCRS1, MCTS1, MDH1, MDH2, MDK, MDM2, ME1, MEA1, MEAF6, MED10, MED13, MED13L, MED21, MED29, MEGF6, MEGF9, MEST, METAP2, METRNL, METTL1, METTL18, METTL26, METTL5, METTL8, METTL9, MFAP1, MFF, MGAT1, MGAT5, MGMT, MGP, MGST1, MIB1, MID1, MIDN, MIGA2, MIMS2, MIS18A, MIX23, MKKS, MLF2, MLPH, MMGT1, MNAT1, MOB4, MOCOS, MOCS2, MOGS, MORF4L2, MPG, MPLKIP, MPV17, MPZL1, MREG, MRFAP1, MRPL1, MRPL10, MRPL11, MRPL12, MRPL13, MRPL14, MRPL15, MRPL16, MRPL17, MRPL18, MRPL20, MRPL21, MRPL22, MRPL24, MRPL27, MRPL28, MRPL3, MRPL32, MRPL36, MRPL37, MRPL39, MRPL41, MRPL42, MRPL43, MRPL45, MRPL48, MRPL50, MRPL52, MRPL55, MRPL57, MRPL58, MRPL9, MRPS10, MRPS11, MRPS12, MRPS14, MRPS16, MRPS21, MRPS23, MRPS25, MRPS26, MRPS30, MRPS33, MRPS34, MRPS35, MRPS5, MRPS7, MRRF, MRTO4, MSL1, MSRB1, MT1F, MT1X, MT2A, MTCH1, MTCH2, MTDH, MTHFD1, MTHFD1L, MTHFD2, MTLN, MTMR14, MTPAP, MTPN, MTRES1, MTRF1L, MTX1, MUC1, MUCL1, MVD, MVK, MVP, MXD4, MYADM, MYB, MYBL1, MYBL2, MYDGF, MYH9, MYL12A, MYL12B, MYL6, MYO10, MYO1B, MYO1C, MYO5C, MYO6, MYO9A, MZT2A, MZT2B, N4BP2, NAA10, NAA15, NAA25, NAA50, NAB2, NABP2, NACA, NAGK, NANS, NAP1L1, NAP1L4, NASP, NAT10, NAXE, NBDY, NBPF1, NBPF10, NBPF11, NBPF12, NBPF14, NBPF15, NBPF20, NBPF26, NBPF3, NBPF9, NCAM2, NCAPG2, NCBP1, NCBP2, NCBP2AS2, NCBP3, NCKAP1, NCOA3, NCOR1, NCOR2, NDC80, NDFIP1, NDUFA10, NDUFA11, NDUFA12, NDUFA13, NDUFA5, NDUFA6, NDUFAB1, NDUFAF1, NDUFAF2, NDUFAF3, NDUFAF4, NDUFAF6, NDUFB1, NDUFB10, NDUFB2, NDUFB3, NDUFB4, NDUFB6, NDUFB8, NDUFB9, NDUFS1, NDUFS3, NDUFS5, NDUFS6, NDUFS7, NDUFS8, NDUFV1, NDUFV3, NEBL, NECAB1, NELFB, NELFCD, NELFE, NENF, NFATC2IP, NFIB, NFU1, NFYB, NGDN, NHERF1, NHP2, NHSL3, NICOL1, NIF3L1, NIFK, NIN, NINJ1, NIP7, NIPBL, NIT2, NME1, NME2, NME3, NME6, NOC3L, NOL10, NOL11, NOL3, NOL7, NOL8, NOLC1, NOM1, NOMO1, NONO, NOP14, NOP16, NOP2, NOP58, NOPCHAP1, NOSIP, NOTCH2, NOTCH2NLA, NPDC1, NPIPA7, NPIPB5, NPM1, NPM3, NPNT, NPRL2, NQO1, NQO2, NR1H2, NR2C2AP, NR3C1, NRAS, NREP, NRIP1, NSFL1C, NSUN2, NSUN5, NT5C3A, NTHL1, NTMT1, NTPCR, NUBP2, NUCB1, NUCKS1, NUCLEOLIN, NUDC, NUDCD1, NUDCD2, NUDT1, NUDT15, NUDT16, NUDT16L1, NUDT22, NUDT5, NUF2, NUP107, NUP35, NUP37, NUP54, NUP58, NUPR1, NUTF2, NXNL2, NXT1, OARD1, OAZ1, OBSL1, OCIAD2, OGA, OLFM1, OLFML3, OPA1, ORC3, ORC4, OSBPL9, OSR2, OST4, OSTC, OSTF1, OTUB1, OXCT1, P4HB, P4HTM, PA2G4, PABPC1, PABPC3, PACS1, PACS2, PAF1, PAFAH1B1, PAFAH1B3, PAICS, PAIP2, PAK1IP1, PALS1, PAN3, PAPOLA, PAPSS2, PARD6B, PARK7, PARP1, PARP4, PARP6, PARPBP, PARVA, PAWR, PAXX, PBDC1, PBK, PBRM1, PBX1, PBXIP1, PCBD2, PCBP2, PCCB, PCK2, PCMTD2, PCNP, PCP4, PDAP1, PDCD2, PDCD5, PDCD6, PDCL3, PDHA1, PDIA4, PDIA5, PDIA6, PDLIM1, PDLIM7, PDS5A, PDS5B, PDXK, PEBP1, PEMT, PEX19, PFDN2, PFDN5, PFKL, PFKP, PFN1, PFN2, PGAM5, PGK1, PGLS, PGR, PGRMC1, PHACTR2, PHB1, PHB2, PHF13, PHF14, PHGDH, PHLDB2, PHOSPHO2, PHPT1, PICALM, PIEZO1, PIGQ, PIGT, PIK3CA, PIK3R1, PIN1, PITPNC1, PITRM1, PKIB, PKM, PLCG1, PLEC, PLEKHA3, PLEKHA4, PLEKHF2, PLEKHH3, PLEKHJ1, PLEKHM2, PLGRKT, PLK1, PLK2, PLLP, PLOD2, PLOD3, PLP2, PLPPR2, PLXNA1, PLXND1, PMEPA1, PMP22, PMPCA, PNISR, PNKD, PNMA1, PNO1, PNRC1, POC1A, PODXL, POGZ, POLD2, POLDIP2, POLE3, POLE4, POLR1C, POLR1H, POLR2C, POLR2E, POLR2G, POLR2K, POLR2L, POLR3D, POLR3K, POMP, PON2, POP4, POR, PPA1, PPA2, PPCS, PPDPF, PPIA, PPIB, PPIC, PPIE, PPIL3, PPL, PPM1A, PPM1D, PPM1G, PPP1CA, PPP1CB, PPP1R10, PPP1R12A, PPP1R13L, PPP1R14B, PPP1R7, PPP2R1A, PPP2R2C, PPP2R5C, PPP2R5E, PPP3CA, PPP4C, PPP4R3A, PPP4R3B, PPT1, PRC1, PRDX1, PRDX2, PRDX3, PRDX4, PREB, PRELID1, PRELID3B, PREX1, PRICKLE2, PRKAR1A, PRKAR2A, PRKCI, PRKDC, PRKRA, PRLR, PRMT6, PRPF19, PRPF31, PRPF40A, PRPF8, PRR11, PRR13, PRRC2C, PRSS23, PRXL2A, PSAP, PSEN1, PSG9, PSMA5, PSMA7, PSMB1, PSMB2, PSMB4, PSMB5, PSMB6, PSMB7, PSMC2, PSMC4, PSMC5, PSMD1, PSMD12, PSMD14, PSMD2, PSMD4, PSMD7, PSMD8, PSME2, PSMF1, PSMG1, PSMG3, PSPC1, PSPH, PTBP1, PTBP3, PTER, PTGES, PTGES2, PTGES3, PTGR1, PTHLH, PTK2, PTMA, PTOV1, PTP4A1, PTP4A2, PTPA, PTPN11, PTPN12, PTPN13, PTPRF, PTPRK, PTS, PTTG1, PTTG1IP, PUF60, PUM2, PUM3, PURB, PWP1, PXDN, PYCARD, PYGB, QKI, QNG1, QPRT, QTRT1, RAB10, RAB13, RAB15, RAB18, RAB1A, RAB21, RAB22A, RAB25, RAB2A, RAB31, RAB32, RAB5B, RAB6A, RAB7A, RABAC1, RABEPK, RABGGTA, RABIF, RABL6, RAC1, RACGAP1, RACK1, RAD21, RAD23A, RAD23B, RAD50, RAD51C, RAE1, RALGAPA2, RAN, RANBP1, RANBP2, RANGAP1, RAP1A, RAP1B, RAP2C, RAPGEFL1, RARS1, RASSF7, RBBP4, RBBP7, RBBP8, RBM12B, RBM28, RBM39, RBM47, RBMX, RBP7, RBX1, RC3H1, RCC2, RCN2, RCOR1, RDH11, RDX, REEP5, RELA, REPIN1, RER1, RERG, REST, RETREG2, REV3L, REX1BD, RFC2, RFC3, RFK, RFT1, RFWD3, RFXANK, RGL2, RHBDD2, RHBDF1, RHEB, RHOA, RHOBTB3, RHOC, RHOD, RHOQ, RHOT2, RHPN2, RIF1, RLN2, RMDN1, RMND5A, RMND5B, RNASEH2A, RNASEH2C, RNF10, RNF11, RNF114, RNF115, RNF130, RNF187, RNF223, RNF7, RNFT1, RNH1, RNPEPL1, ROCK1, ROCK2, ROGDI, ROMO1, RPA3, RPE, RPF2, RPL10, RPL12, RPL13, RPL13A, RPL14, RPL15, RPL18, RPL18A, RPL21, RPL22, RPL23A, RPL26, RPL26L1, RPL27, RPL3, RPL30, RPL31, RPL32, RPL34, RPL35, RPL35A, RPL36, RPL36A, RPL36AL, RPL37, RPL37A, RPL39, RPL39L, RPL4, RPL41, RPL5, RPL6, RPL7, RPL7A, RPL7L1, RPL8, RPL9, RPLP0, RPLP1, RPN1, RPN2, RPP25L, RPP40, RPRD1A, RPS11, RPS12, RPS14, RPS15, RPS16, RPS17, RPS18, RPS19, RPS19BP1, RPS2, RPS20, RPS21, RPS23, RPS26, RPS27, RPS27A, RPS28, RPS29, RPS3, RPS4X, RPS6, RPS6KB1, RPS8, RPSA, RPUSD3, RRM2B, RRN3, RRP9, RRS1, RSF1, RSL1D1, RSL24D1, RSU1, RTF1, RTL8A, RTL8B, RTL8C, RTN3, RTN4, RTRAF, RUMY4, RUSC1, RUVBL1, RUVBL2, RXRA, RYK, S100A10, S100A11, S100A14, S100A16, S100A8, S100A9, SAE1, SAMD4A, SAP18, SAP30BP, SARS1, SAT1, SCAF11, SCAMP3, SCAND1, SCD, SCRN1, SCUBE2, SDC1, SDC2, SDHA, SDHB, SDHD, SEC16A, SEC23B, SEC61A1, SEC61G, SEC63, SECISBP2, SEH1L, SELENBP1, SELENOH, SELENOW, SEMA3C, SEMA3D, SENP6, SEPHS1, SEPHS2, SEPTIN11, SEPTIN9, SERBP1, SERF1A, SERF1B, SERF2, SERINC1, SERPINA1, SERPINB6, SESN2, SESN3, SET, SETD2, SETD5, SEZ6L2, SF1, SF3A3, SF3B3, SF3B5, SF3B6, SFPQ, SFSWAP, SGCB, SGK3, SH3BGR, SH3BGRL3, SH3D19, SH3GLB2, SH3YL1, SHKBP1, SHMT2, SHOC2, SIGIRR, SIKE1, SIL1, SINHCAF, SIVA1, SKA3, SKIC8, SKIL, SKP1, SLC12A2, SLC1A5, SLC25A1, SLC25A11, SLC25A3, SLC25A32, SLC25A5, SLC25A6, SLC27A4, SLC2A1, SLC2A4RG, SLC31A1, SLC35B1, SLC35B2, SLC35D2, SLC38A1, SLC39A1, SLC39A4, SLC39A6, SLC39A8, SLC3A2, SLC44A1, SLC44A2, SLC4A10, SLC4A7, SLC50A1, SLC61A1, SLC66A3, SLC6A14, SLC71A2, SLC75A1, SLC7A1, SLC7A11, SLC7A2, SLC7A5, SLFN5, SLIRP, SLPI, SLTM, SMAD5, SMARCA4, SMARCC1, SMARCC2, SMARCD2, SMC1A, SMC2, SMIM15, SMIM20, SMIM22, SMIM26, SMIM29, SMIM30, SMIM8, SMN1, SMN2, SMPDL3B, SMS, SMUG1, SNAPIN, SNF8, SNRNP200, SNRNP70, SNRPA1, SNRPB, SNRPB2, SNRPC, SNRPD1, SNRPD2, SNRPE, SNRPF, SNRPG, SNU13, SNX1, SNX12, SNX17, SNX2, SNX27, SNX4, SON, SORT1, SOS2, SOX4, SP1, SP3, SPAG9, SPATS2L, SPCS1, SPDEF, SPDL1, SPECC1, SPEN, SPG7, SPIN1, SPINT1, SPINT2, SPOPL, SPOUT1, SPPL2A, SPPL3, SPR, SPRYD7, SPTAN1, SPTBN1, SPTSSA, SPTSSB, SQLE, SRA1, SREK1, SRI, SRM, SRP14, SRP9, SRPK2, SRPRB, SRRM2, SRSF1, SRSF11, SRSF2, SRSF3, SRSF5, SRSF7, SS18L1, SSB, SSBP1, SSR1, ST14, ST3GAL3, ST6GALNAC2, STAMBP, STAP2, STARD10, STARD7, STC1, STC2, STIP1, STK26, STMN1, STOM, STOML2, STRAP, STRBP, STT3B, STXBP5, SUB1, SUCLA2, SUCO, SULF2, SULT2B1, SUPT16H, SUPT20H, SURF1, SURF4, SUSD4, SUZ12, SWI5, SYNCRIP, SYNE2, SYNE4, SYNGR2, SYTL2, TAB3, TACC1, TACO1, TACSTD2, TAF1, TAF10, TAF15, TAF9, TAGLN2, TALDO1, TANC2, TANK, TAOK1, TAPBP, TARDBP, TARS1, TATDN1, TAX1BP3, TBC1D1, TBC1D2B, TBC1D9B, TBCB, TBL1X, TBL2, TBX2, TC2N, TCEA1, TCEAL4, TCF3, TCP1, TDG, TEAD1, TECR, TENT5A, TES, TET2, TEX10, TEX264, TFAM, TFF1, TFF3, TFRC, TGFB2, TGFBI, TGIF1, THBS1, THNSL1, THOC3, THOC6, TIGAR, TIMCC, TIMM10, TIMM17A, TIMM17B, TIMM22, TIMM23, TIMM50, TIMM8A, TIMM8B, TIMM9, TINCR, TKFC, TLE1, TLE4, TLK1, TM7SF2, TM7SF3, TM9SF3, TMA16, TMBIM6, TMED2, TMED3, TMED4, TMED8, TMED9, TMEM106C, TMEM131, TMEM134, TMEM139, TMEM147, TMEM14A, TMEM150C, TMEM161A, TMEM164, TMEM167A, TMEM167B, TMEM179B, TMEM183A, TMEM205, TMEM248, TMEM43, TMEM45B, TMEM50A, TMEM59, TMEM64, TMEM70, TMEM87A, TMEM9, TMEM9B, TMPO, TMPRSS3, TMSB10, TMSB4X, TMX1, TNFRSF12A, TNIP2, TNNT1, TNPO3, TNS3, TOB1, TOM1L2, TOMM34, TOMM5, TOMM7, TOMM70, TOP1MT, TOP2A, TOP2B, TOR1A, TPBG, TPD52L1, TPI1, TPM3, TPM4, TPR, TPRA1, TPRKB, TPRN, TPT1, TPX2, TRA2B, TRAPPC6A, TRIAP1, TRIB3, TRIM24, TRIM26, TRIM28, TRIM33, TRIM37, TRIM4, TRIM44, TRIM56, TRIO, TRIOBP, TRIP6, TRIR, TRMT10C, TRMT112, TRMT5, TRNT1, TROAP, TRPS1, TRUB2, TSC2, TSC22D3, TSEN15, TSEN34, TSEN54, TSFM, TSG101, TSLIG1, TSLIG2, TSLIG3A, TSN, TSPAN13, TSPAN17, TSPAN31, TSPO, TSSC4, TSTD1, TTC3, TTC39A, TTC5, TTF1, TTF2, TUBA1C, TUBB, TUBB2B, TUBB4B, TUFM, TUG1, TUSC2, TUT1, TWF2, TXLNG, TXN, TXN2, TXNDC17, TXNDC9, TXNIP, TYMS, TYW3, U2SURP, UBA1, UBA52, UBB, UBC, UBE2A, UBE2C, UBE2D2, UBE2D3, UBE2E2, UBE2G2, UBE2I, UBE2N, UBE2T, UBE2Z, UBE3C, UBE4B, UBFD1, UBL3, UBL4A, UBQLN1, UBR4, UBR5, UBTF, UBXN4, UBXN6, UCHL5, UCK2, UCP2, UFD1, UFM1, ULK1, UNG, UPF3B, UPK1A, UPK2, UQCC2, UQCC4, UQCC5, UQCR10, UQCRC1, UQCRH, URI1, UROD, USE1, USF2, USP1, USP32, USP7, USP8, USP9X, UTP11, UTP14A, UTP15, UTP18, UTP4, VANGL1, VAPA, VAPB, VAT1, VAV3, VCP, VDAC2, VDAC3, VEGFA, VEGFB, VEZF1, VIM, VLDLR, VOPP1, VPS26A, VPS35, VPS36, VPS45, VPS72, VRK1, VSIG10, VTA1, WAPL, WARS1, WDR1, WDR12, WDR18, WDR26, WDR3, WDR4, WDR43, WDR45, WDR47, WDR72, WDR74, WDR75, WDR77, WDR83OS, WIPI2, WNK2, WWC1, WWC3, WWOX, WWP1, XBP1, XIAP, XPOT, XRCC5, XRCC6, XTBD1, YARS1, YBX1, YBX3, YDJC, YES1, YIF1A, YIF1B, YIPF6, YME1L1, YPEL3, YTHDF2, YWHAB, YWHAG, YWHAH, YWHAQ, YY1, ZBTB4, ZC3H11A, ZC3H15, ZC3H4, ZCRB1, ZDHHC12, ZDHHC13, ZDHHC7, ZDHHC9, ZFAND1, ZFAND2A, ZFP36, ZFP36L1, ZFP36L2, ZFTRAF1, ZFYVE21, ZMYM2, ZMYND11, ZMYND8, ZNF114, ZNF138, ZNF146, ZNF185, ZNF207, ZNF217, ZNF24, ZNF326, ZNF462, ZNF480, ZNF496, ZNF622, ZNF627, ZNF664, ZNF703, ZNF704, ZNF706, ZNFX1, ZNG1B, ZNG1C, ZNG1E, ZNG1F, ZRANB2, ZSCAN31, ZSWIM7, ZWILCH, ZYX
Column: 41598_2021_97887_MOESM3_ESM.xlsx-table2_gene_module_df-ensembl_gene_id
Caption: in each subgroup or each week (Fig. 2g, Supplementary Fig. S6b, and Supplementary Table **S2**)  Supplementary Table S2

Genes (253): ABLIM1, ACBD3, ACSL3, ADIPOR2, AFDN, AFTPH, AGPAT3, AHSA1, AK3, AKR1A1, ANXA11, APPBP2, ARF6, ARFGAP1, ARFGEF3, ARGLU1, ARHGAP35, ASPSCR1, ASXL1, ATF4, BAG6, BASP1, BAZ1B, BMP7, BMPR2, BNIP2, BOD1, BTG1, CALM1, CALM2, CAMSAP2, CAPNS1, CAPZA1, CBX1, CCNI, CCNY, CD81, CDC25B, CDIPT, CDK19, CDV3, CELF1, CENPH, CEP350, CHD2, CHD3, CHURC1, CLDN3, CSDE1, CSNK1D, CTBP1, CTCF, CTSD, D2HGDH, DAB2, DAG1, DDB1, DDI2, DDX17, DDX3X, DDX42, DHCR24, DHX40, DPM1, DPP7, ECI1, EEF2, EFCAB14, EIF3B, EIF4B, EPCAM, ERBB3, ERBIN, ETF1, EXOSC4, FBXW5, FCF1, FMR1, FOXA1, GALNT1, GATA3, GFRA1, GLB1, GLRX5, GMCL1, GNAS, GNB1, GNB2, GORASP1, GPI, GSE1, GSTZ1, GTPBP4, GTPBP6, H6PD, HAT1, HIF1A, HLA-DRB5, HMGA1, HMGB3, HMGN2, HNRNPA1, HNRNPA2B1, HNRNPD, HSPA1A, HTT, IER2, IGF1R, IGFBP4, IGSF3, INHBA, ISY1, ITGB4, ITPK1, JPT2, JUNB, KANK2, KDM2A, LCLAT1, LMO7, LRP10, LRP11, MACF1, MCL1, MDK, MED13, MED13L, METRNL, MRFAP1, MTCH1, MTDH, MYO1C, MYO9A, NBEA, NBPF1, NBPF10, NBPF15, NBPF20, NBPF9, NCBP2, NDUFB8, NDUFV1, NIN, NPDC1, NPIPB5, NR3C1, NRAS, NRIP1, OBSL1, OGA, ORAI3, ORMDL2, PABIR2, PABPC1, PABPC3, PAF1, PAFAH1B1, PARD6B, PAWR, PCBP2, PDAP1, PDXK, PFKL, PKP4, PNISR, PODXL, POGZ, PPDPF, PPM1D, PPP1CB, PPP1R14B, PPP1R9B, PRKAR2A, PSAP, PSMD2, PTBP1, PTMA, PTPRF, PURB, QKI, RAB10, RAB2A, RAB4A, RAD21, RAI1, RANBP2, RC3H1, RDX, REPIN1, REV3L, RGL2, RHOBTB3, RHOD, RHOT2, RNF10, RNPEPL1, RPL7L1, RTN3, RUMY1, RUMY4, SCAF11, SEC16A, SEC61A1, SEMA3C, SESN3, SF1, SFSWAP, SHOC2, SIGIRR, SLC25A1, SLC2A4RG, SLC6A14, SMARCA4, SMARCD2, SMIM22, SND1, SNRNP70, SP3, SPAG9, SPOPL, SPPL2A, SPTAN1, SRRM2, SRSF1, STT3B, SULF2, SUPT16H, TAB3, TAPBP, TBL2, TFAP2A, TINCR, TM7SF3, TMEM131, TMEM64, TPM4, TPT1, TRIM33, TRIP6, TSEN54, TTC3, TUG1, UBC, UBE2G2, UBE2Z, UBFD1, UBR5, ULK1, VCP, WWC1, YWHAH, YY1, ZC3H11A
Column: 41598_2021_97887_MOESM4_ESM.xlsx-Sheet1-id
Caption: as highly expressed genes in subgroups 4 and 5, respectively (Fig. 3f, Supplementary Tables **S3**)  Supplementary Table S3

Genes (256): ABLIM1, ACBD3, ACSL3, ADIPOR2, AFDN, AFTPH, AGPAT3, AHSA1, AK3, AKR1A1, ANXA11, APPBP2, ARF6, ARFGAP1, ARFGEF3, ARGLU1, ARHGAP35, ASPSCR1, ASXL1, ATF4, BAG6, BASP1, BAZ1B, BMP7, BMPR2, BNIP2, BOD1, BTG1, CALM1, CALM2, CAMSAP2, CAPNS1, CAPZA1, CBX1, CCNI, CCNY, CD81, CDC25B, CDIPT, CDK19, CDV3, CELF1, CENPH, CEP350, CHD2, CHD3, CHURC1, CLDN3, CSDE1, CSNK1D, CTBP1, CTCF, CTSD, D2HGDH, DAB2, DAG1, DDB1, DDI2, DDX17, DDX3X, DDX42, DHCR24, DHX40, DPM1, DPP7, ECI1, EEF2, EFCAB14, EIF3B, EIF4B, EPCAM, ERBB3, ERBIN, ETF1, EXOSC4, FBXW5, FCF1, FMR1, FOXA1, GALNT1, GATA3, GFRA1, GLB1, GLRX5, GMCL1, GNAS, GNB1, GNB2, GORASP1, GPI, GSE1, GSTZ1, GTPBP4, GTPBP6, H6PD, HAT1, HIF1A, HLA-DRB5, HMGA1, HMGB3, HMGN2, HNRNPA1, HNRNPA2B1, HNRNPD, HSPA1A, HTT, IER2, IGF1R, IGFBP4, IGSF3, INHBA, ISY1, ITGB4, ITPK1, JPT2, JUNB, KANK2, KDM2A, LCLAT1, LMO7, LRP10, LRP11, MACF1, MCL1, MDK, MED13, MED13L, METRNL, MRFAP1, MTCH1, MTDH, MYO1C, MYO9A, NBEA, NBPF1, NBPF10, NBPF15, NBPF20, NBPF9, NCBP2, NDUFB8, NDUFV1, NIN, NOMO2, NPDC1, NPEPL1, NPIPB5, NR3C1, NRAS, NRIP1, OBSL1, OGA, ORAI3, ORMDL2, PABIR2, PABPC1, PABPC3, PAF1, PAFAH1B1, PARD6B, PAWR, PCBP2, PDAP1, PDXK, PFKL, PKP4, PNISR, PODXL, POGZ, PPDPF, PPM1D, PPP1CB, PPP1R14B, PPP1R9B, PRKAR2A, PRRC2B, PSAP, PSMD2, PTBP1, PTMA, PTPRF, PURB, QKI, RAB10, RAB2A, RAB4A, RAD21, RAI1, RANBP2, RC3H1, RDX, REPIN1, REV3L, RGL2, RHOBTB3, RHOD, RHOT2, RNF10, RNPEPL1, RPL7L1, RTN3, RUMY1, RUMY4, SCAF11, SEC16A, SEC61A1, SEMA3C, SESN3, SF1, SFSWAP, SHOC2, SIGIRR, SLC25A1, SLC2A4RG, SLC6A14, SMARCA4, SMARCD2, SMIM22, SND1, SNRNP70, SP3, SPAG9, SPOPL, SPPL2A, SPTAN1, SRRM2, SRSF1, STT3B, SULF2, SUPT16H, TAB3, TAPBP, TBL2, TFAP2A, TINCR, TM7SF3, TMEM131, TMEM64, TPM4, TPT1, TRIM33, TRIP6, TSEN54, TTC3, TUG1, UBC, UBE2G2, UBE2Z, UBFD1, UBR5, ULK1, VCP, WWC1, YWHAH, YY1, ZC3H11A
Column: 41598_2021_97887_MOESM4_ESM.xlsx-Sheet1-Gene_name
Caption: as highly expressed genes in subgroups 4 and 5, respectively (Fig. 3f, Supplementary Tables **S3**)  Supplementary Table S3

Genes (53): AGPAT2, ATP5MC2, ATP5ME, ATP5MG, CLIC3, FTL, HSPB1, LAGE3, NAP1L1, NPM1, PFDN5, PFN1, RPL12, RPL13, RPL13A, RPL15, RPL18, RPL18A, RPL21, RPL23A, RPL26, RPL3, RPL31, RPL32, RPL34, RPL35, RPL35A, RPL36, RPL37, RPL39, RPL41, RPL6, RPL7, RPL8, RPLP0, RPLP1, RPS11, RPS12, RPS14, RPS15, RPS17, RPS18, RPS19, RPS2, RPS20, RPS21, RPS27, RPS29, RPS3, RPS4X, RPS6, RPS8, TMSB4X
Column: 41598_2021_97887_MOESM5_ESM.xlsx-Sheet1-id
Caption: expressed genes in subgroups 4 and 5, respectively (Fig. 3f, Supplementary Tables S3 and **S4**)  Supplementary Table S4

Genes (54): AGPAT2, ATP5MC2, ATP5ME, ATP5MG, CLIC3, FTL, HSPB1, LAGE3, NAP1L1, NPM1, PFDN5, PFN1, RPL12, RPL13, RPL13A, RPL15, RPL18, RPL18A, RPL21, RPL23A, RPL26, RPL3, RPL31, RPL32, RPL34, RPL35, RPL35A, RPL36, RPL37, RPL39, RPL41, RPL6, RPL7, RPL8, RPLP0, RPLP1, RPS11, RPS12, RPS14, RPS15, RPS17, RPS18, RPS19, RPS2, RPS20, RPS21, RPS27, RPS29, RPS3, RPS4X, RPS6, RPS8, RPSA2, TMSB4X
Column: 41598_2021_97887_MOESM5_ESM.xlsx-Sheet1-Gene_name
Caption: expressed genes in subgroups 4 and 5, respectively (Fig. 3f, Supplementary Tables S3 and **S4**)  Supplementary Table S4

Paper: PMC8445918
